Source: Rummagene, which extracts columns of genes from supplementary tables. Genes are given as human symbols even where the study used another organism, and not in the table's order.

Genes (10): IGF1, IGF1R, IGF2, IGF2R, IGFBP1, IGFBP3, IGFBP5, IRS1, IRS2, IRS4
Column: v1.xml-Table_1-Gene

Paper: PMC2910789
